Source: Rummagene, which extracts columns of genes from supplementary tables. Genes are given as human symbols even where the study used another organism, and not in the table's order.

Genes (18): GRIN2B, GRIA4, GRIA3, GRIK5, GRIK2, GRID1, GRIN3B, GRIK3, GRIA1, GRIA2, GRIN2A, GRIN2D, GRIK1, GRIN2C, GRIK4, GRIN1, GRID2, GRIN3A
Column: pharmrev.120.000131.nxml--Unnamed_1
Caption: making them among the genes least tolerant to missense mutations (Petrovski et al., 2013) (**Table 13**)  Summary of genetic variants in iGluR genesRVIS is the Residual Variation Intolerance Score given as a percentile rank among all genes (Petrovski et al., 2013) (http://genic-intolerance.org/). An RVIS score of 2.55 (e.g., GRIA1) means that 97.45% of all genes have more variation in the healthy population than GRIA1. All variants counted for this table were not present in healthy individuals (gnomAD database; evaluated on July 02, 2020). Many variants have multiple phenotypes, and this table is only a snapshot of the current literature, which is disproportionally weighted by different diagnostic procedures. “Others” includes large-scale chromosomal deletion, translocation, inversion, and duplicationGluA1GluA2GluA3GluA4GluK1GluK2GluK3GluK4GluK5GluN1GluN2AGluN2BGluN2CGluN2DGluN3AGluN3BGluD1GluD2

Paper: PMC8626789
